Paper: PMC12884001 (part 2 of 4)
Source: Rummagene, which extracts columns of genes from supplementary tables. Genes are given as human symbols even where the study used another organism, and not in the table's order.

Column: JEV2-15-e70221-s004.xls-TableS6_scRNA_MCs_Cluster-pRCC_MCs
Genes (1791): CYP4A11, DAB2, HILPDA, BAZ1B, FLRT3, LRPAP1, VKORC1, TMA7, VAMP8, LGALS13, SF3B5, SETD2, ARF6, TAGLN, MRPS26, SOX4, MLF2, PER1, NFIA, CXCL2, GPX4, ARRDC3, RPL35, SNX33, RPL36A, MAL, PEPD, CLDN10, SCIN, RPS29, EIF4EBP1, HLA-DRA, PILRB, RPL22, CLK1, NDUFA6, MT-ND5, PON2, ZNF428, IFI27, VSTM2A, ABCB1, HP1BP3, DCXR, CTSD, EVA1A, ECHDC3, PBLD, CISD3, BRI3, ARPC2, PTOV1, ENO1, TUBB, MTCH1, PDLIM1, H3-3B, RRBP1, LUC7L2, YWHAE, ROCK1, CCNP, KIF5B, SERPINE1, MANBAL, PAQR5, TSPYL2, SERPINA12, CFB, SLC25A39, SERPINA11, GIT2, RPS23, TNFAIP6, TSPAN13, DCDC2, H2AJ, SDHAF3, CXCL14, MGST1, SYNE2, TMEM14C, THBS2, ERP29, GPI, DNAJB1, MARCKS, CD63, STAT3, CCT6A, COL14A1, TMBIM4, CTSL, KTN1, SDCBP2, ATP1B3, SUMF2, LAMTOR5, RETREG2, BHMT, AKR7A2, CCNI, AKAP1, ARF1, IMPA2, MXI1, TFDP2, NAPEPLD, BAX, THY1, TRIP6, RBM3, SERPINA6, RBX1, UQCRB, ASRGL1, ANK3, NUDC, EHHADH, ARL1, SLC35F5, SLC16A4, SUN1, ATRAID, COL6A3, RTRAF, BHLHE41, LAMTOR2, SLC2A13, ATP5ME, GAL3ST1, PTPN2, RPLP2, PRKAB1, POLD4, DYNC1I2, PRAP1, LYG1, IER3, U2AF1, TMEM106C, PDZD11, RPL37A, DAD1, SRSF3, ANXA4, CNP, MT-ND3, ANXA13, SOCS3, HHIP, SMARCE1, VPS25, DDX5, PLEKHA1, ZNF189, PLXDC2, BTG2, PHB1, TYMP, ASAH1, ARL4C, CLU, PKD2, PDZK1, ATP5PO, TMED2, H1-10, HMGN3, CIDEB, STX7, RPL38, OSCAR, DPYS, RASSF7, PFN1, SELENOK, SNX31, CRYL1, PPP2R3A, BASP1, SAT1, EIF4B, HNF1B, CCL28, WFDC2, CD46, PSMA7, CAV2, HS3ST1, CD58, NAMPT, EEF2, AGXT2, RPL12, HEBP1, DYNLT2B, RPL31, METTL15, PHPT1, MYL12B, RPL34, LEPROT, CLPTM1L, COX6C, CYP2J2, CCL4, COL4A2, MSRA, KCTD12, SLC34A2, SOSTDC1, AGR2, MGP, DCBLD2, SLC25A37, MME, CFD, ETFA, SYCE1L, CAST, CD44, MDH2, SPON1, LIPA, TGIF1, H3-3A, DDAH1, SIVA1, UPK1B, PPP4C, SYTL2, NAPSA, EEF1B2, EIF5A, QPCT, CARHSP1, NAA80, MICOS10, ARGLU1, IFT25, CFAP36, FABP5, NRXN2, PDZK1IP1, ARPC3, LGALS12, HLA-DPB1, MS4A6A, EZR, HLA-DMB, ELOC, ITGB1, COX7A2, NDUFB5, CNN2, SRRM2, TNIP1, RNF5, CHCHD2, RPA3, NACA, RPS15A, SNRPB, RPS3, RBPMS, NSD3, EIF3E, DNAJB6, RGS11, ACAT1, TMEM37, TMC4, SHANK3, SDC4, ZNF395, RHEX, RPL23A, ITGB8, KRTCAP3, C1QBP, UBL5, RCN1, PRXL2A, AQP1, CLTA, LAPTM5, CTNNB1, CXXC5, LMAN2, SERPING1, SUGCT, GSTT1, CXCL8, RPS6, RPN1, SNCG, GRN, UBE2H, P4HB, ZNF580, TLN1, CCT2, TMEM98, MINDY2, ERG28, YPEL5, UBE2I, ADRM1, TTC3, PSMB3, RPS14, C3, FAAP20, HCST, USH1C, TMED4, AKR1B10, HOOK1, NDUFS8, ELP5, CST7, SLC5A12, HSPA1A, BPHL, MEF2C, ID4, RNF181, SELENOM, UGT3A1, COX7C, HNRNPA1, NFKBIZ, BAMBI, TUBA1B, TOB1, SCCPDH, SLC35B2, HERPUD1, CRYZ, NPDC1, SPARC, BZW1, RAP1B, GAMT, RPL4, LRRK2, NAXE, TCF25, GMDS, JPT1, HRH2, RNF213, SLC17A3, GSS, HLA-E, ACOT4, KLF6, PPIA, CITED4, RPS3A, PFDN5, SNRPN, TRA2B, HIGD1A, CHCHD3, FCGRT, MAOB, PTPRC, PA2G4, MAL2, CNKSR3, CTSA, KRT18, TXN, RND3, G6PC3, NDUFB2, MVP, PPDPF, ALDH6A1, COPS7A, SGK1, PLS1, TAPBP, MPG, UBC, MANF, CBX3, CTHRC1, SLC25A5, ACP5, RAN, BBOX1, PGRMC1, RIT1, HSD17B12, PSMA2, IGFBP4, CETN2, CAPG, RGS1, SAMSN1, SFN, RPL18, CCNH, KRT7, RAB11FIP3, PXMP2, TADA3, METTL9, MSRB2, ZNHIT1, SERPINA1, ZDHHC9, RPS27, GIPC2, LUC7L3, MSRB1, SINHCAF, LGALS2, MT-ATP6, CCZ1B, CCNG1, CKLF, CST3, EVL, CYTIP, SHMT2, MRPL42, TSC22D3, COL4A1, IFT57, MPST, DYNC1H1, LOX, SYNGR1, MRPS33, SH3BGRL3, RAB3IP, NUPR1, RBMX2, MT-ND4L, PRELID1, ATOX1, EDF1, PPP1R15A, ATP5MGL, SSR2, HMGA1, SNX32, MAP1B, HOXA9, PPP2R1A, RPL10, SPTBN1, TIMP2, CNPY2, PTER, BARX2, PTHLH, GNB2, EGLN3, NFKBIA, TAGLN3, SEM1, UTRN, SLC44A4, PLK2, FTH1, MT1X, CXCL1, DMKN, APPL2, IL1B, ANXA2, LAMB1, BBX, SCP2, HOXB7, HSPD1, ERRFI1, VIM, GDI2, SERPINH1, EIF4EBP2, DSP, RSL24D1, ZFP36L1, SPAG7, PTN, NKTR, SELENOW, CHPF, ADI1, FN1, ATP6AP2, VCAN, PIGR, RPS28, SELENOH, TMEM176A, ARPC1A, SYNGR2, TMEM163, MXRA7, APP, TFEC, GCC2, TFPI, CD3D, CLDN11, LRP10, TOMM7, HES1, CXCL3, MPLKIP, COL1A2, CLDN4, FABP7, RBP4, TAX1BP3, POLR3G, TMEM59, KRT81, TMEM54, CFAP298, SRGN, CYB5B, RPL41, ERBB3, ATP5MF, ATP5F1A, GAPDH, SLC37A4, KDELR1, MRPL51, RAB7A, MRPL28, ABI3BP, SBDS, NPM1, SOD1, CPVL, GPBP1, AIG1, RPS8, WIPI2, MYL6, RPS2, COPS9, H2AC6, TMEM139, OAZ1, CLDN3, ZFP36L2, TRA2A, RSRP1, CD52, HRCT1, ELOB, SLC16A9, FHL1, AKR7A3, COL23A1, LDHB, MSLN, CCL14, MRPL41, GABARAPL2, NR4A1, VMP1, RPS4X, CSTB, EMP3, LIMA1, RPL35A, TACSTD2, PROM1, RETREG1, PRKAR1A, MT2A, TNFRSF1A, LMTK3, GATM, CKB, RHOC, MDK, AKAP12, ITM2B, GRHPR, IGFBP3, EIF3D, DEK, CTSZ, TM7SF3, F12, CES2, MRC2, AMD1, CRIP1, RPS27L, DST, CDH2, RPN2, EEF1D, TMEM248, GPRC5C, EEF1A1, ODF2L, P4HA1, KRT19, TNFRSF14, SLC39A4, ZFP36, ZEB2, TMEM106B, PDLIM5, S100A13, UBA52, SPAG4, EIF3F, HLA-DPA1, HINT2, ZRANB2, ZBTB20, CTSF, BKGD, NAT8, FBXO17, PTGES3, CEBPD, FMO2, ACTR3, TCEA3, DUSP1, SLC5A11, CA9, CST6, CLDN7, IL7R, ITGB3BP, SPINT1, STRAP, SMAGP, TOMM20, HTRA1, STMP1, SIAE, TSC22D1, RPL6, MCRIP1, NBDY, AHR, PKHD1, RPL37, HNRNPK, PSAP, PCSK1N, ATF3, SCEL, ADIRF, CIRBP, COBLL1, ARMC10, CALM1, DPP7, LSR, TSPAN11, ATP5MG, SELENOS, CERS2, RBM39, TNNT1, FKBP11, COX6A1, CD69, UBR4, TRAM1, CD99, NEU1, SFRP2, TAF1D, PRDX4, NDUFA11, ACAA2, JUP, RNF187, UGP2, MLXIPL, DDX24, KLF2, LAMP1, SOX9, RGS2, MGARP, CDC34, RXYLT1, SCARA3, MIOX, NDUFA13, SERINC2, VAMP2, NRP1, RPS9, FKBP1A, HMGB2, TMCO1, DTD1, RORA, CDH6, PFDN2, FAT1, SCD, FAM241A, CEP43, LMNA, TTYH3, CRYAB, DUSP12, CCN2, B4GALT1, COX5A, SLC6A12, HSPA5, FOLR1, CDC42SE2, EIF2AK1, CCL21, PTPRCAP, HSPB1, EFEMP1, ALDH3A2, PTMS, PNISR, RPS24, TMEM176B, CYREN, RHOB, C1orf162, CTNND1, NDUFB6, AP1S1, CD14, SRM, CDC42, CCDC146, TSTD1, ID1, NDUFC1, UACA, CLDN1, FABP4, EEF1E1, MMP2, LGALS3BP, HPN, PTPA, LIMS1, AMN, NDUFB10, BICC1, TMEM120A, UQCRC2, MT1F, DPCD, PRDX2, ICA1, MIEN1, ATP5F1C, MACC1, TRAPPC1, ENTPD5, MRPS7, HLA-A, CORO1A, SLC25A3, ISCU, SHMT1, HMGN2, TUSC3, C19orf33, RPL36, DNAJC12, ATP5F1B, RPLP1, RPS10, RAD21, COX4I1, UBE2K, CAVIN1, RPL14, SELENOF, ENOSF1, A2M, MRPL50, DARS2, C11orf58, GOLM1, AK1, EIF2B2, NRBP1, EPCAM, CYP3A5, MRPS21, MSN, TMEM258, POLR2L, ACLY, CMBL, ZMYM2, TMEM243, PPP1R14B, BIRC3, FAS, PPIB, ACE2, SEC31A, GET3, RCN2, AR, GLOD4, DBNL, MRPL40, CEBPB, EIF4H, SYF2, MRPL57, DLD, SNX10, TAGLN2, RAC1, MRPL52, S100A10, TM4SF5, CYP27A1, RARRES2, SLC6A13, BCAM, MIF, RPS18, HSPA1B, ARL6IP4, TSPAN12, ALDH1A1, HLA-B, NR4A2, LST1, LRP2, COX8A, NIPSNAP2, STMN3, FXYD5, MT-CO3, ALDH2, JUNB, SDSL, HNF4A, GADD45A, BNIP3, TUBA1A, CISD2, TPM1, NDUFB9, ACSM2A, AK4, ADM2, MAP3K1, SDF4, DPM2, HNRNPA2B1, AGMAT, COL5A1, TM4SF1, ATP5MC1, GSTA2, ID2, KLF4, MZT2A, GRAMD2B, SLC2A5, NPEPPS, NAPRT, CYSTM1, RPL5, UBAC2, STK4, RBMS1, TIMP3, BSG, TPM4, RPL30, SGCB, FUOM, TMSB10, RNASET2, FGL2, NDFIP2, EFNA1, TJP1, JAK1, SET, QDPR, MYL9, MSR1, PRODH2, MT-ND2, JUND, IFI27L2, SF1, RPSA, VGLL4, CAMTA1, RPL19, PPP1R35, IGFBP6, FHL2, RPL15, ICAM4, COL18A1, RPL27A, RNF167, ENPEP, ATP5MC2, FAM120AOS, SDF2L1, NHERF1, KITLG, MT-CYB, CLIC1, TKT, IER3IP1, GNAS, LTB, ADD3, SEPTIN7, GPX1, CCL5, CIAO2B, SEPTIN11, DYNC2LI1, RAB34, CTSS, WSB1, HNRNPH3, SERP1, C1orf56, ITIH5, CXCL16, GLRX2, ERGIC1, OGDH, CD164, DNAJC13, CA12, PDIA4, RPLP0, EPHX2, COL6A1, HOXC10, PIGC, MRPL12, DNAJB11, RPS27A, AEBP1, APOM, PTMA, POSTN, TNS1, DCN, PPP1CA, GPR183, KCNJ16, DDX51, EVA1C, SMG1, MPC2, ABHD11, COX16, TXNIP, POLR2J3, SELENOT, DDAH2, ATP6V0E2, SCOC, CXCR4, RPL8, DNAJC11, TMUB1, PDK4, PPP1CB, MT-CO1, VEGFA, N4BP2L2, BANF1, DYNLT1, NOL3, UBB, ANGPTL4, AMN1, IGSF8, APOE, COPS6, COX17, MZT2B, LMCD1, SARAF, POLD2, ACADVL, S100A1, IER2, KRT10, RPL9, NAP1L1, ARL6IP5, ACTB, SMIM30, SPINT2, B2M, EGFR, GSTK1, COX5B, TMEM43, LGALS3, FOSB, HSPA9, UQCRC1, CAMLG, PHLDA1, CYS1, POLR2E, PPA2, BTF3, SERBP1, ACAP1, GPNMB, RPL23, PRDX3, H2AZ2, SPATA20, ADAM10, KCNMA1, TFG, GRSF1, C1S, IGFBP5, TMED10, LAMA3, TNFRSF21, GADD45B, MT1E, HLA-C, APOC1, GALE, PAX2, EPS8, SCAND1, KIF9, KLHDC2, LIPC, CCL3, SRP68, UQCR10, PNCK, METTL26, SLC2A2, TAF6, HLA-DMA, HSBP1, NICOL1, SDC1, ALDH9A1, NDNF, ARPC5, COTL1, CALM2, H4C3, ARF4, NDUFB8, SLC44A1, APLP2, CREM, SLIRP, DUSP11, DDX53, RPL32, ANKRD28, ALDOB, PMPCB, CSRNP1, TGM2, CAVIN3, COL5A2, CXADR, MRPS18B, DARS1, CD37, EDN1, FUS, NXT1, GRB7, PEMT, SRP14, SLC13A1, RPL24, TMEM230, CYCS, DDR1, RPL11, C1QB, BNIP3L, CD68, TOM1L1, LY6E, DUT, S100A11, FAM110C, PNPLA2, PGF, FAM162A, TNRC6B, LDHA, PIGQ, EIF3L, TMED9, COQ9, NFAT5, AIF1L, DAZAP2, RGS12, POLR2F, AOC1, SDHC, AKR1B1, ZDHHC4, CYC1, AIF1, EIF2S3, ELF1, HAVCR2, RANBP1, TRABD2B, S100A16, NQO2, FSTL1, CCZ1, REG1A, ACTR2, BMP4, SLC25A11, SGCE, TPM2, DDC, VCAM1, HMGN1, FOXJ3, QKI, PHGDH, TAX1BP1, ALPL, KDSR, CSRP2, TFPI2, CSF1R, STK17B, ITGA3, PRDX6, GUCA2B, C19orf53, ATP5IF1, SLC22A2, PMVK, SPATS2L, HSP90AB1, PPIC, HSP90AA1, PLP2, KRT71, MTIF3, LSM8, ADM, TJP2, HLA-DQA2, DCTN2, RPS17, MAFB, NIT2, SUMO2, PEBP1, LSM7, IVNS1ABP, ARL2, DUSP14, OSTC, SNX3, BCAP31, MT-ND1, RPL13A, CATSPERE, RGS14, DDX17, ATF4, CAMK2N1, MYH9, TNFRSF11B, BHMT2, SLC25A31, MAPT, AKR1C1, GSN, SMDT1, IGFBP7, ACSM2B, DSTN, RHOA, UQCR11, COL6A2, RPL28, SVIL, NME3, LACTB2, RPL17, SLC39A5, VDAC2, RPS19BP1, RPL22L1, SLC25A1, SMPDL3A, ARHGAP45, COL3A1, SMCO4, PNRC1, EIF4A2, S100A14, FTL, CLEC11A, CHCHD10, NPC2, FAU, ATP6V1F, ANXA11, RPL10A, PODXL2, CMTM7, BHLHE40, ARHGAP29, SELENOP, C1QC, FBL, WHR1, RCAN2, STC1, PDCD6, BCL7B, CD93, IQGAP2, SEZ6L2, ARLN, GTF3C6, WFDC12, CYSLTR2, C12orf75, PAX8, TNFRSF12A, YBX1, RPL29, CLCN5, ANXA7, LENG8, NBL1, PERP, ATP5MC3, NME1, CD9, CDK5RAP3, ARF5, ZNF331, PCSK7, TNC, FLOT2, SRSF9, ATP5MJ, ILF2, CCN1, CAPN2, TRAF4, SLC22A12, LGALS1, ECHS1, FXYD2, AKR1C3, MGST3, IGF2BP2, PPP2R5C, IRX3, CCL2, AHNAK2, PLLP, CYTH2, RAD50, HLA-DRB5, NFIB, AK2, ZCCHC13, BUD23, GNAI1, TSPO, ATP5PB, ATP5PF, OCLN, SPCS1, RTN4, SCRN1, BGN, RPL39, PFN2, SERPINF1, CHMP1B, PIGT, AGT, CLIC4, IL32, DNAJC1, FMO1, TMBIM6, BEX4, UGT2A3, EFEMP2, TINAG, FBN1, KHDRBS1, BIN1, H1-0, POLR2J, LRRC75B, PKM, CCND2, ANAPC11, CTNNA1, DUSP23, ACMSD, RPL13, SNX7, RPS4Y1, LYPLA1, PCK1, B3GNT3, FOXP1, MAF1, GSTP1, SLC16A3, MRPL33, CD244, RPS7, SDCBP, LTAP1, TUBA1C, COXFA4, ATP5F1D, ISG20, HSPE1, ELF3, ADAMTS1, REEP5, CNDP2, LAMC1, CSNK1A1, TTC32, RPL26, PSMB6, CCDC47, TUFM, DERA, AMACR, TNFAIP3, MGLL, TMSB4X, SLC4A4, COX7B, LRRC75A, SOD3, CALM3, CDK2AP2, CD81, AUP1, MACROH2A1, IL6ST, RPL3, PALLD, TMEM123, ECH1, UQCRQ, SEC11C, DNPH1, LYRM9, RPL7, AQP12A, RECQL, CCNL1, TMEM14A, PHYH, COX6B1, MLEC, OCIAD2, KRT8, OS9, RPS25, ATP5F1E, CHLSN, CD59, INSR, HSPA8, SEC11A, AQP3, ST13, DNAJB12, ESD, RNF152, SLC23A3, FAM3C, GALNT11, CD48, CAPN1, LAPTM4B, SYPL1, MYL12A, HCFC1R1, NDUFAF3, ANPEP, AP1M2, HIPK2, HLA-DQB1, C1R, SOD2, COMT, BRK1, RPS20, SMIM24, FBLN1, COMMD6, CAV1, PHKG1, EIF1, H2AZ1, CHCHD7, HEBP2, SDHA, REL, GPC4, CTSB, CXCL13, FZD1, BEX3, PHYHIPL, HINT1, ADSS1, ALK, PLPP2, HGD, PRRC2C, CFL1, ERGIC3, TSPAN4, GPD1, OAF, IFT22, RPF2, PRRX1, CANX, UBE2E3, FAM133B, PKP3, GDF15, RPSA2, PGGHG, RHEB, TPI1, TM9SF2, EMC10, TSPAN8, DEPTOR, C1QA, CNBP, CD24, MET, A1CF, EID1, RPS15, SRSF2, LRP1, CLDN2, CFAP97, SNX17, JUN, RPS19, TBCA, FIBIN, CXCL12, LPAR6, MSI2, PDIA3, HOXB2, ANAPC16, SPP1, SLC40A1, DPP4, TES, CP, EMILIN1, AP2B1, NDUFAF8, MMP7, LCN2, MIDN, GALNT14, CXCL11, RBP5, GLRX, PGK1, RPS12, RPS5, UGT2B7, CLTRN, CAPZA2, MIF4GD, CRLS1, RBMX, BCLAF1, ID3, EIF1B, PLIN2, SLC6A8, GSTA1, GJA1, IFITM2, NNMT, GRINA, LRRIQ1, YWHAH, MMP24OS, ATP1A1, CCND1, CXCL6, C1orf210, HIBCH, ETFRF1, RPS16, CUBN, WASL, MT-ND4, MYC, SRI, ANXA3, TMT1B, WIPI1, P4HTM, AZGP1, VDAC1, HSPB8, ATP5PD, APRT, CREG1, MPZL2, FRMD4B, GABARAP, CCDC14, OAS1, DEPP1, SNU13, CCDC198, PLOD3, COL1A1, BRD2, IFI16, CTSC, CCDC80, EPS8L1, TRIM38, PCNP, RAB5IF, SLC67A1, TESC, HSD17B14, EIF3H, FIS1, RPL27, NDUFA9, RHAG, RPS11, ARPC1B, CRIP2, PHB2, CBR1, BBLN, ETFB, RPS21, RPS26, PCOLCE, RPL7A, GLUL, NCEH1, MID1IP1, TMEM271, LSM4, FBXL5, CNPPD1, AKR1A1, MAOA, KLRB1, RHBDD2, YBX3, IFITM3, HLA-DRB1, PABPC1, ACADM, SORL1, NDRG1, GC, TYROBP, COXFA4L2, PDAP1, MYDGF, GCHFR, NDUFA5, PPP1R2, NENF, COA3, CHCHD5, DDIT3, OST4, HNMT, CD74, SQSTM1, GGT1, RAPGEF5, AQP11, WASF2, LAPTM4A, PGM1, NPR3, PCP4, PRR13, RPL21, MUC1, ALDOA, FAM229B, CDKN1A, TTC31, CYB5A, TEX264, TMCC1, PPFIBP1, MMAB, SRSF7, NBEAL1, LPCAT3, UGCG, DDIT4, ATP1B1, MCL1, ACTG1, GLYAT, SCNN1A, SERF2, LSM5, NOP53, PCBP1, RAB5C, FKBP9, PLOD2, ACTA2, FCER1G, FYB1, TCTN1, MUC12, PTP4A2, CD151, MOSPD3, COX7A1, NECTIN2, EMP1, RSL1D1, SRP9, CD36, MTDH, ARG2, SPR, RIDA, ZYX, SLC47A1, RPL18A, LPGAT1, SLC5A1, ARHGDIB, LTBR, S100A4, MAFF, PFKP, MT-CO2, SLC39A1, PRR15L, S100A6, DDT, DHTKD1, MYO6, NT5C, SFPQ, EGR1, EIF4A1, IDS, GPX3, BTG1, SCGN, SULT1C4, SKP1, PGAM1, NDUFS6, MUC3A, TAF7, AGR3, KHK, GLYATL1, TMEM50A, GUK1, NAA38, HNRNPH1, ATP5MK, ODC1, TINAGL1, LUM, TMX2, LRRFIP2, HADHB, CITED2, C4orf33, NR2F2, SLPI, TNFSF10, SERPINE2, LGMN, RACK1, TMEM252, CREB5, HIBADH, CIB1, TRIM47, DEFB1, ANXA1, SLC3A1, AP2M1, HSP90B1, NDUFA7, TUBB4B, RPS13, CDHR5, DNAJB9, CHL1, MS4A7, SLC28A1, GPR160, TMT1A, LEPROTL1, PDIA6, WDR11, TM4SF18, TCEAL9, SLC22A11, SF3B6, TSPAN1, SPON2, CLDN22, IFRD1, HLA-DQA1, LYZ, YWHAQ, PRDX1, CYBA, DYNLL1, AFG3L2, GTF2I, NDUFB7, DHRS4L2, TXN2, DDX52, MORN2, TIMP1, FOS, SLC25A6, GGH, DNAJC15, PTGER3

Column: JEV2-15-e70221-s004.xls-TableS6_scRNA_MCs_Cluster-chRCC_MCs
Genes (1201): IQGAP2, UBE2A, RPLP0, PRPS2, PHF7, JUN, H2AZ1, PRPF40A, BLVRB, MT-CO3, ILF2, HMGN5, FEN1, ATP1B3, ZNF165, SUB1, AKR1A1, CTSC, KCNJ15, NDUFS6, CACYBP, TMEM101, PSMB9, SLC25A5, EID1, CD320, WEE1, RPS14, BTG1, BRI3, RPL10A, ADM2, ANLN, DTYMK, NUCB2, NME4, BOLA3, H3-3A, RPL4, SACK1D, DDX5, ATF4, MYEF2, RPL26, BCAM, HNRNPM, TMEM167A, TAGLN2, HIGD2A, COTL1, MACROH2A2, HSPA8, MZT2A, FGF7, MAP1LC3B, RPL18A, KLK1, SLC16A7, DEGS2, REXO2, CLDN7, RPS12, PIGP, CSTF3, ATP6V0B, H2AX, CD14, MAP1B, HSPD1, ARF1, HLA-DQB1, RNASEH2C, MCL1, GADD45A, CFAP20, RPLP2, FCGRT, S100A6, PSMD14, RPS17, UBL3, ELF3, SOD1, H3C8, CIRBP, PXK, NNT, LY6E, RPL28, NUDT1, RPS25, ID2, CORO1A, TYROBP, TRIR, FGF14, SRGN, GLUL, PARP1, EIF1, MOB1A, GPRC5A, CENPM, HMOX1, UBB, SEM1, RAD23A, NDUFA3, S100A4, PGAM1, RPL27A, UBE2D3, HNRNPK, CYCS, GPX4, CYBA, ATP6V1A, ARPC5, NASP, CDK16, CXCR4, NDUFA13, RTL8C, CD244, COPRS, GINS2, SERF2, SNRPF, SAC3D1, LIN7A, SLC25A6, RPL35A, KLK14, HLA-DQA1, CBX3, RPL38, EMC9, RAN, CD74, SCIN, IL18, MPC2, ING2, MRPS25, CHPT1, DNAJB9, PLK1, RPL13A, RPL13, RABGGTB, NEDD8, DYNLT1, LMNB1, HLA-E, UQCR10, UBE2L6, SLC25A53, HSPH1, PCLAF, SC5D, NDUFA8, ZBTB20, HNRNPC, TMEM213, AP2S1, EEF1B2, STMP1, PSMB7, COX5A, HNRNPAB, ACTR3, BSG, RPS18, ITGB3BP, MIS18BP1, PSME1, RPS8, PIGX, YBX1, ARHGDIB, GPI, RPL27, NDUFS8, CENPW, TUBB1, FXYD5, ZNHIT1, ATP5MC2, GRN, HLA-DMB, IGBP1, PRC1, RPS15A, GLTP, MXD3, GTF2A2, ATL3, EGR1, TMEM141, CTSZ, PBK, COX6B1, SMAD3, GADD45B, UQCC5, NOP56, GPNMB, MRPS35, VWF, ARL5A, GPC3, HOXB6, EMP3, HSPB1, HYLS1, TNFRSF11B, GLO1, MARCKSL1, APOC1, TTR, CEBPG, H2AJ, CD151, ATP5F1E, PAFAH1B3, CENPU, ISG15, KRT8, CDV3, B2M, TMED2, CEP70, PRDX2, COX8A, CSF1R, RPS20, RBBP7, LYSMD2, CIAO2A, PARP14, ATP5F1A, UBL5, RNASET2, RALY, DDIT3, HNRNPDL, DUSP15, DEFB1, GNG11, PPP1R15A, HIBADH, PPT1, RPL8, TROAP, ATG3, CFL2, PAICS, MGP, NAA20, HLA-DMA, JUNB, TCEAL4, KLK13, SLC25A52, RPL31, PMM1, CPQ, FUS, TRAPPC2L, CCDC34, KLF6, MKI67, DNAJB11, CDKN2D, HNRNPA2B1, CENPK, RAD51AP1, APOE, ST13, ERG28, HECTD1, KCTD1, ECT2, ERH, DBI, RARRES2, C21orf58, RPL39L, NUCLEOLIN, LSM4, CLIC1, SQSTM1, PTMS, FAM111A, RPS19, EI24, MT-ND1, DNAJB12, MAGEF1, COX4I1, RANBP1, RACK1, SLC26A7, EIF5A, DUSP11, PAWR, PPP1CC, TMSB4X, RPS7, UBAC1, KIF5B, ATP5PD, MZT1, APP, COX5B, RPS6, TUBB4B, CSTB, SNRPD1, MBNL1, TNFSF13B, PSMA4, MRPL34, UCP2, MMP24OS, HMGN1, ATP5F1D, S100A2, NKX6-1, GGCT, PTMA, LYN, NAV2, KRT18, DNAJC1, HSPA5, SSBP1, ANP32B, SDCBP, MELK, FABP3, UQCRC1, MINDY2, PPP1R14B, PPA2, EIF4A2, NDUFB1, RPL18, CTSB, JUND, RHOB, TRA2B, LGALS3, TGOLN2, MRPL23, FOXM1, NDUFAF3, HP1BP3, PCNP, LGALS12, GSTK1, PTGES3, RPS3, LAPTM4A, MDK, RNF10, PA2G4, SLC3A2, CLDN4, CCNI, NBEAL1, HIGD1A, RPS16, PMAIP1, CD59, FAU, AURKB, HCFC1R1, PTGR1, TUBA1C, BBLN, EVI2B, RPS9, IGF1, FDFT1, IFI6, GOT1, PFDN5, UBE2C, NDUFB2, COX6A1, MACROD1, SGMS2, CLTA, NDUFS7, MORF4L1, SMC2, CDKN2A, EIF2S2, FAM177A1, CCDC141, COX7B, UQCRFS1, TAF9, PHPT1, DNAJC8, HLA-A, SPTSSA, RPS29, MMAB, HEBP1, HLA-DRA, RPL36A, GABARAPL1, SEMA3C, SRP9, METAP2, ENOPH1, INSIG1, PIN4, TK1, POC1A, RPLP1, KRT7, NDUFV1, IFI44L, CALM3, UBE2S, DMAC1, DCK, DEPDC1B, ACTG1, HNRNPU, RPL23, LYZ, DUSP12, NOP9, RNASE1, LSM3, RPL15, RPS26, CD81, CLDN8, POLR2H, MLF2, CCNB1, REL, PFDN1, SELENOW, LCP1, H4C3, KIT, PIN1, PNRC1, PKM, RAD21, NDUFS5, RBMX, COXFA4, MKKS, PSAT1, RB1, DYNLL1, RAB7A, CCNB2, CD53, ARL4A, TMSB15A, MS4A6A, PSMC3, GAPDH, SON, CEBPD, TNFAIP8, KIF20B, GNG5, CKMT2, SRRM1, CENPE, MRPL51, C12orf75, RHOA, MT-CYB, ZDHHC12, LSM8, MDH2, MAGED2, UBA52, MX1, CA2, PFN2, ZFP36, HLA-C, EIF5A2, MS4A7, MCM7, NIPSNAP2, AK3, MACROH2A1, SLC25A1, RSL1D1, PRSS23, AP2M1, OAZ2, ISCU, PLAAT4, NDUFA5, TXNIP, RACGAP1, MRPL41, FAM3B, PDIA6, SSR3, KHDRBS1, TMEM14C, GPSM2, RPS27A, CAP1, MT-ND5, SOX4, CAPS, EIF3K, MRFAP1, ATP6V0D2, DYNC2I2, PIM3, CTNNAL1, EMD, CBX5, FBXO2, TMPO, PPIA, ATP6V1B1, SPARCL1, REX1BD, PFN1, SLC4A1, HMGB3, EZH2, GCHFR, PNISR, BPGM, MARCKS, SLC25A51, TGFBI, PTTG1, SEC61G, NUDT8, KRT71, OIP5, ECI1, SUMO2, TIMM10, RPL30, ANXA5, TSPAN7, ATP5ME, FCGR1A, UQCRH, PSMB8, SDHD, FGL2, ATP5MGL, EPS8, SAT1, SPINT1, RAD1, ACTR2, S100A10, MEF2C, FCGR3A, MAL, ETFRF1, ENO1, LCN2, NOP10, ARPP19, VPS29, BUB3, TMEM106C, CD63, PLP2, UPP1, LRRFIP1, RBM3, MRPL47, TRMT112, HEXB, GNPNAT1, RAB40B, AKR7A2, DNAJB1, CAPG, TSPAN5, SHCBP1, SSR2, TMPRSS2, LAPTM5, CCNL1, MS4A4A, RHAG, RSL24D1, RUVBL2, DBF4, SH3BGRL3, HNRNPA3, AIF1, NPM1, ALDH2, RNASE6, RPS5, SNX31, SIVA1, EFHD2, PDIA3, SLC25A3, ALDH1A1, FABP4, FXYD4, LMO7, ARL4D, NUSAP1, CDT1, LRR1, GAS6, CST3, ANKRD37, HLA-DPA1, ACTB, H2AZ2, CARHSP1, SMIM26, LGALS14, SUCLG2, TPGS2, FTH1, TYMP, LETMD1, CDH16, DDIT4, HINT2, STAP1, PPDPF, RPS28, AK6, EDF1, TUBG1, POLD2, E2F1, NDRG1, UBE2T, RPL5, PSMG2, DSTN, RGS1, CCDC28B, HNRNPF, RPS27L, RHEB, YWHAH, CYRIB, RPL35, CSE1L, ARPC1B, GCSH, TFPI2, PRRC2C, KITLG, SWAP70, CDC20, COQ2, MUCL1, BTG2, RPL3, CD37, SNX6, RPL23A, RBM25, CRTAC1, VDAC2, CXCL10, PPIC, CBR3, KIFC1, TPX2, KPNA2, TECR, IMPDH2, FAM111B, RRM2, CDCA3, SOCS1, RPL37A, CHCHD10, FOLR1, SLIRP, UXT, RAC1, SKP1, UBE2K, LUC7L3, FOXI1, ITM2B, MRPL17, SELENOT, BTF3, SLPI, TCEA3, RPL36, RWDD1, UBE2L3, CDKN3, GMPS, RPS23, LSM5, HNRNPA0, C12orf57, HMGN2, VAMP8, IGFBP7, KLK12, ASF1B, CKLF, SNX3, MAD2L1, RRM1, RPL19, UQCR11, BHLHE40, HSD11B2, SLBP, TPI1, TESMIN, SBDS, ADM, ATP5F1C, HLA-DRB1, MAGOHB, HSPA1A, FAM162A, NFKBIA, TAF1D, WSB1, COX6C, RHCG, H1-2, FXYD2, ANXA1, MORF4L2, HLA-DPB1, PRRG4, MMP7, FTL, HINT1, DUT, FCGR2A, TXN, H1-10, CDC42, EEF2, MTCH2, CCNA2, ATP6V1D, CEBPB, MPHOSPH6, RPL22, SRSF2, RNF187, UBXN1, LAMTOR5, NETO2, LGALS1, SYT17, CNIH1, TPT1, RBM39, SYNE2, TMEM230, RAC2, SPC25, ASAH1, ETFA, P4HTM, GSTP1, HERPUD1, PCNA, CTSH, NANS, ABCB1, RPL24, ARPC4, KIF23, ACYP1, CD52, MIF, CISD2, RARRES1, CD79A, FOS, CBR1, RASSF7, NCF1, BNIP3, RPL41, RPL17, SAE1, RNASEH2A, ATP5PF, TIMP2, RPL12, MZT2B, DMRT2, GNAS, EIF4G2, ATP5PO, COX7A2, SDHB, PAK1, CDC50B, NDUFB3, NDUFS3, IER2, MT-ND3, ACAT1, CLDN3, RASD1, NR4A1, BMP2K, SNRPD2, RPL21, RPS2, APOO, CTTNBP2, G0S2, TCEAL8, ID3, ETFB, HADHB, RNF213, PRDX4, KCTD12, RPS4X, HEPACAM2, S100A11, XBP1, CDK1, HMGB2, MT-CO2, A2M, PRDX3, UQCRC2, MAPRE1, DEPDC1, ATP5PB, CENPF, SELENOP, NAMPT, ALDOA, JPT1, STAT1, SRSF3, MYL12A, NDUFA9, COX7C, ICAM4, HLA-B, IFI16, PTPRC, SPI1, ARPC2, RGS16, ZFP36L2, NPC2, FKBP1A, CNPY3, SCAND1, RPA3, CWH43, SELENOH, FAM133B, ARF4, GADD45G, HADH, PARPBP, CYC1, UBC, BACE2, RPL10, DLGAP5, ATP5IF1, SPINK1, ATP5MF, TMEM238, CLU, ANAPC13, ANXA2, CD24, TRIM28, PHLDA1, DUSP1, C1QA, PSIP1, PCSK1N, CALM1, PTS, NUCKS1, MICOS10, CKS2, ELOC, ARPC5L, DCTN3, RPS13, NDUFS4, SCOC, BCL7C, TUBB, SMC4, SUMO1, ATP5MG, TEX30, GLRX, ASPM, BANF1, NCAPG, RPL39, MRPL27, ARL6IP1, LAIR1, MCRIP2, MRPS18C, NDUFB11, MAFB, VEGFB, ACTL6A, HMGA1, LIMD2, RPS15, RGCC, CENPH, RFC4, PGK1, SKA2, KLK11, UQCRB, SSB, BEX3, EBP, SGMS1, DDB2, SNRPB, RPL37, VDAC3, CYBB, AURKAIP1, TMA7, DHFR, RPS11, TPM3, ATP6V1E1, MT3, GPX3, SNRNP25, VKORC1, RPS27, CETN2, H3-3B, KNSTRN, GDF15, HNRNPA1, NDC80, F13A1, LDHA, FAM107B, ZFAND6, ATP1B1, TOP2A, TNFRSF12A, ATP5MK, PPARGC1A, NEURL1B, MT-CO1, PLEK2, SLC40A1, KLK4, C1QB, MRPS6, RPS3A, ZWINT, CFTR, MRPS21, CKB, SELENOM, OXCT1, RPN1, DHRS2, MND1, HES1, CISD1, OAZ1, BEX2, EPSTI1, NUF2, PSAP, CCT8, PRR13, NDUFAB1, EIF4E, RPS21, SLC2A3, CDK4, NUPR1, WFDC2, GULP1, PCP4, RPL14, IER5, CD68, ARHGAP11B, KDELR2, CAMTA1, LTB, MT-ATP6, GRSF1, C19orf53, PCBP2, SNRPE, CENPN, ERP27, MPC1, HMGB1, RPL11, TMEM258, TOMM7, STMN1, FCER1G, NDUFA11, SELENOS, EXOSC7, ZFP36L1, RDX, AURKA, ERO1A, ATP5MJ, RPL36AL, TBCA, HLA-DRB5, PSME2, BST2, NAXE, GPX1, PDCD5, RPSA, OCIAD2, BAX, HACD3, TTN, CD9, CYB5A, IER3IP1, EIF1AX, C1orf162, ALDH7A1, MESD, CALU, NHP2, SGO1, NDUFB6, XRCC6, PGP, PTPN2, UBE2I, ELOB, CTSS, TMEM60, XPNPEP3, SEPTIN7, H2BC11, BRI3BP, CD79B, NAP1L1, RPL34, BUD23, CFL1, SRSF7, ATP6V1G3, KIF22, PLCG2, HSP90AB1, UBE2D2, SPAG4, RNF26, RCCD1, GSN, ISOC2, CD47, DYNLRB1, SMS, PTN, UFD1, EIF3M, SPMIP6, CMPK1, ATP5F1B, GNAI2, ATP5MC3, RPS24, BTG3, MT-ND2, NDUFA1, UQCRQ, ARLN, ITGB2, HSP90B1, NDUFA6, RPL7, EBPL, MAZ, DAZAP2, PLA2G12A, C1QC, H1-0, ASNS, DEK, ATF3, SPINK7, COMMD4, PPA1, MCTS1, PABPC1, TYMS, TUBA1B, YWHAQ, TMSB10, CENPA, CAMLG, HSPA1B, H2BC21, KLF2, GTSE1, SERP1, RPL9, SST, CRYAB, CKS1B, TUBB3, MT-ND4, PRDX5, SNRPG, DAZAP1, RAB5IF, TCEA1, CALM2, TSC22D1, NBDY, NDUFB4, NUDT21, CTSD, TRIOBP, HMMR, SPATS2L, ZBED11, RDH11, TMBIM4, RTRAF, LAP3, MSR1, IDH2, ARHGAP11A, IFITM3, LDHB, MAGEH1, TXNDC17, PTGER3, ARPC3, IFT25, CAPZB, SET, TMBIM6, STXBP6, TACC3, ATP5MC1, PVALB, MDH1, MT2A, CHMP4B, MAD2L2, XPNPEP2, RPL32, SCCPDH, CKAP2, LRP1, AK1, BIRC5, LGALS13, NPTN, TCEAL9, VBP1, DDX39A, NOP53, EEF1A1, VIM
